Paper: PMC11982355
Gene lists read by software from the paper's tables and supplementary files (Rummagene). Names were converted to human gene symbols, whatever the organism studied; row order is not kept.

Column: 41467_2025_58653_MOESM4_ESM.xlsx-Sheet1-List_of_amplicon_sequencing_primers; 41467_2025_58653_MOESM5_ESM.xlsx-Sheet1-CRISPResso2_parameters
Genes (6): CTLA4 VEGFA FANCF HBEGF PCSK9 PPP1R12C
